Paper: PMC11328339
Source: Rummagene, which extracts columns of genes from supplementary tables. Genes are given as human symbols even where the study used another organism, and not in the table's order.

Column: BPA-34-e13233-s004.pdf-0-gene
Genes (20): SLC1A5, ELF5, ADARB2, DAB1, SPINK5, PLB1, APOBEC3H, CAMTA1, TNFRSF8, NELL1, SMC4, FBLN7, IQSEC1, ZNF423, ATXN7L1, CBFA2T3, SLC25A21, CKM, CYP3A4, MKX

Column: BPA-34-e13233-s004.pdf-1-VWA5B1
Genes (24): SLCO3A1, TMPRSS3, TESPA1, CALCR, CA7, HEPACAM2, AP3B1, TAS2R38, COL9A1, TOGARAM2, MKX, ADTRP, COL25A1, TSBP1, LRMDA, RYR3, FAM131C, TDRD10, PRKG1, UMODL1, PTPRN2, PCK1, COL4A1, CRHR1

Column: BPA-34-e13233-s001.pdf-0-geneSymbol
Genes (46): CACNA1H, KCNQ1, UBE2I, PERM1, BRD4, ADGRD1, TCERG1L, RASA3, EBF3, FAM180B, ANO1, RBFOX3, GRIN2A, PRDM16, ADARB2, SLC67A1, CYTH1, ATP10A, CD300LG, ACSF3, LMAN1L, PRKCZ, ABCG5, FARP1, CARD14, CCDC88B, CXCR5, C11orf21, C1QTNF8, GABRA5, ATP4B, MCF2L, ELF5, XK, PKP3, TECPR2, PCCA, CHST8, KCNK18, KDM2B, CBFA2T3, GSE1, SPATA2L, CHST1, NOC4L, MRPL23

Column: BPA-34-e13233-s001.pdf-1-ARHGAP25
Genes (34): FRMD1, CD93, ZIC4, XK, UNCX, SLC44A4, ZAP70, PSMB9, HLA-DOA, TNXB, TAP2, MOG, NOTCH4, OR2H1, TRIM40, GNMT, MUC21, PTPRN2, BTNL2, SDK1, HSD17B8, TRIM10, PSMB8, DLGAP2, DAXX, LY6D, TRIM15, MYLK2, COL11A2, NFAM1, B3GALT4, TNF, TCF7, GSX2
